Paper: PMC11947269
Source: Rummagene, which extracts columns of genes from supplementary tables. Genes are given as human symbols even where the study used another organism, and not in the table's order.

Column: 41598_2025_Article_93714.nxml-Table_2-Transcript
Genes (20): MYEF2, MYOM3, DNAJB5, CRYAB, CSRP3, HSP90AB1, IFT43, SEMA6C, HSPA5, FRZB, NEXN, MAP2K6, DNAJB9, IMPDH2, DNAJA4, RB1, HSPA4, RTN4, IGFBP5, HSPA1A

Column: 41598_2025_Article_93714.nxml-Table_3-Transcript
Genes (10): BAG6, TRMU, CDKAL1, EBF3, FMR1, CCNB1IP1, MYH6, TTC14, RERE, YJEFN3

Column: 41598_2025_Article_93714.nxml-Table_4-Transcript
Genes (20): LZTS2, ENPP1, SPECC1L, KIRREL1, KLC1, SLX9, MYOM2, PRSS23, MOG, MRPL55, MAST2, MAD2L1, ACTR1B, GLT1D1, TRPM2, UXS1, NFIX, STK40, TNNT3, PAPPA

Column: 41598_2025_Article_93714.nxml-Table_5-Transcript
Genes (33): STRADA, PODXL, SAP30L, PAPPA, SLX9, TAFA2, MYBPC2, TP53INP1, SCN2B, UXS1, LAT, MOG, L1CAM, RFX1, RERE, LZTS2, MAST2, APBB3, OTOG, HSF2BP, DIRAS3, DEF8, ENPP1, ARHGEF37, SMO, PRSS23, MYOM2, INTS3, MIDEAS, CASZ1, NFIX, HNRNPM, CAMK2B

Column: 41598_2025_93714_MOESM1_ESM.docx-8-Gene
Genes (126): CHID1, RRAS2, THOC6, RBM8A, PITX3, DNAJB5, MAPDA, CRYAB, CCT5, HSPA1A, AMD1, SMG1, SNX21, GNL3, ZNHIT6, NEXN, KLHL40, KY, VNN1, MYEF2, ANKRD2, RTN4, IMPDH2, BAZ1A, CSRP3, EPDR1, PTPN1, MACF1, MORF4L2, EXOC5, CIPC, S100A14, DNAJB9, GTPBP4, FRZB, NFKB2, PLEKHH3, ZNF774, ULK2, KLHL33, MCU, MYOM3, EIF2B4, PDCD6, IFT43, TET2, NAA50, FLNC, SMS, TMBIM1, GET1, PGM1, DOCK4, OVCA2, DNAJA4, SRFBP1, RNF208, MAP4, RNF41, RXRA, S100A2, HSPA5, KANK3, CLUH, MAP2K6, ARSG, IGFBP5, GSPT1, CACHD1, CYTH1, ACSM5, PPME1, CITED4, UGP2, HPDL, SORT1, PACSIN2, G6PC3, AMPD3, SPECC1, S100A16, RAB11FIP5, RAD1, DIAPH1, PHF21A, HABP4, NPC1, HSPA4, COL23A1, RB1, ANP32E, NCBP1, UFSP2, SLC41A3, SEMA6C, DDX10, NFIC, ZFAND2B, LBX1, GPAM, WFIKKN2, BLOC1S2, ANKRD12, GCAT, PGBD2, CDAN1, ATP2C2, TMEM121, CBFB, CDK3, AKIRIN2, ARHGAP26, UBTD1, CDIP1, HSF2, HK2, XXYLT1, FAM107A, PEBP4, SYS1, YEATS4, ADGRL1, EIF5, ANGPTL8, HSP90AB1, P4HA3

Column: 41598_2025_93714_MOESM1_ESM.docx-9-Gene
Genes (63): IFT122, IDH3G, LZTS2, NIT2, KCNIP2, AGT, SLC4A8, SEC23IP, TEX13A, MAPRE2, GTF2H1, CAVIN1, NOP14, TEDC2, SYT16, PSME2, ADSL, DSP, ANLN, CGRRF1, GPC5, FGG, RPL32, LPCAT3, LAMA3, PSMB5, SIRT5, SYNGAP1, PSMD7, LMBRD2, MGA, MYH15, DMGDH, PPP2R1A, SETBP1, SERPINA4, TCEA2, TRIM68, UBAC1, TACC2, SQSTM1, ZNHIT6, FANCD2OS, IL17RD, RDX, CYB5R3, DDB1, DPF1, SCAPER, NEXN, HTT, CPLANE1, WWC3, DOP1B, RNF17, MYL6, LRP12, LTA4H, DNAJC8, NLRP6, FBXO15, RPL7A, DYNC1H1

Column: 41598_2025_93714_MOESM1_ESM.docx-10-Gene
Genes (60): PTGR2, THSD7A, GOLGB1, AGPAT4, RIPK2, DSCAML1, PROB1, ALAD, GLTPD2, ALDH1L2, UBE2O, CLIP1, SIRT5, TRPM7, YWHAB, TIMM21, HSP90AB1, FBXW7, CIB1, HPS4, WRN, RPS12, CFL1, PIBF1, UTRN, PRDX5, CPLANE1, RNF123, PRLR, TCF20, PPP1CB, LHPP, ADGRV1, RHOB, DNAH3, TAGLN2, RNF168, SRCIN1, ADAMTSL1, RAD23B, RABEP2, BCL2L13, TET1, CORO6, CDC37, NRAP, COL3A1, CFAP251, MYO15A, PREX2, DOCK7, DNAJA2, TUBB2A, ALB, ALDH7A1, CPT1B, ACTR1B, YBX1, LTBP1, SERPINA4

Column: 41598_2025_93714_MOESM1_ESM.docx-11-Gene
Genes (70): PYGB, ATP4A, COL14A1, BLMH, MFAP5, NCOR2, SCUBE1, CDRT4, XIRP2, CFB, SNX14, BGN, MYH7B, FSIP2, NMNAT3, MRPL53, UBA6, TRIM31, DDX55, TPI1, LDHB, ARL6IP1, PLIN4, ACTN4, CAB39, ASCC3, NYAP2, QDPR, CAND1, FASN, HDLBP, COX10, YWHAZ, PABPC4, MRPS18B, FGFR2, PCSK2, TPT1, H2AC8, PCSK5, YBX3, ZNF532, CAST, COL5A2, CCNB3, ATP5F1A, RAC1, MYH11, LIG3, ZFYVE26, KLC2, MYL1, FHL1, ACAA2, WFDC8, RIPOR3, SBF1, CASKIN1, MAP4, MYL6, GPR179, WDR82, TPM2, ARHGEF11, USP47, CLIP1, MGA, TUBB4A, RTRAF, DOCK7

Column: 41598_2025_93714_MOESM1_ESM.docx-12-Gene
Genes (76): LMOD2, TUT4, NPAT, PCLO, KIFC2, CKMT2, IQSEC2, GPR179, AHCTF1, IDH3A, C1QBP, ASPN, PSMB4, NME2, RPS3A, TRIM46, SLC22A9, OLFM3, MPI, EIF4E1B, HNRNPM, NFASC, EYA1, DUOX2, MAGI3, UBE4A, MYH2, DDX3Y, TEX10, PDZRN3, TTR, PM20D2, TPM4, UBA6, PSMD9, COL12A1, BMP15, GSTM3, LEPR, CAMK2B, FRYL, INTS3, CAND1, A2M, PA2G4, PHKB, CYB5R1, FMOD, FGG, SETD2, SMC1A, MTCH2, UQCRB, SCAPER, KIF7, POLR1B, ZBTB14, AFF4, ZBTB9, DCHS1, ADGRL1, COX10, PFDN2, TIAM1, CROCC, GRIP1, NRAP, BLM, TTLL10, BTF3, HAUS6, RPLP2, MYOM3, SNAP47, ANKRD17, ZNF862
